Paper: PMC10811130
Source: Rummagene, which extracts columns of genes from supplementary tables. Genes are given as human symbols even where the study used another organism, and not in the table's order.

Column: DataSheet_1.pdf-1-Table_S2_Scores_for_each_item_in_the_histomorphometric_scoring_system_for_each_sample
Genes (8): C2, C3, C4A, C5, C6, CD1A, CD4, SLC25A5

Column: DataSheet_1.pdf-2-Table_S3_Target_gene_sequence_list
Genes (5): CTSK, CX3CL1, CX3CR1, GAPDH, TNFSF11
